Source: Rummagene, which extracts columns of genes from supplementary tables. Genes are given as human symbols even where the study used another organism, and not in the table's order.

Genes (7): IL10, CCL2, CXCL8, IL17A, IL6, IL4, CSF3
Column: EPI-67-138-s006.docx-1-Unnamed_0

Paper: PMC12893252
